Paper: PMC7195633
Source: Rummagene, which extracts columns of genes from supplementary tables. Genes are given as human symbols even where the study used another organism, and not in the table's order.

Column: IJH2020-6987295.nxml--Primer
Caption: extracted RNA. Primers used for quantitative real-time polymerase chain reaction (qRT-PCR) are shown in **Table 1**  PCR primersNOX1NOX2NOX4p22phoxp47phoxp67phoxPDGF-Rβα-SMATGF-βCOL1A1TIMP-1MMP2MMP9β-Actin
Genes (8): NOX1 MMP9 NOX4 TIMP1 MMP2 COL1A1 CYBB CD33
